Source: Rummagene, which extracts columns of genes from supplementary tables. Genes are given as human symbols even where the study used another organism, and not in the table's order.

Genes (154): CRABP2 PDXDC1 PPAT DUSP5 ZFP36L2 PRSS23 RHPN2 SCIN MID1 RAP1GAP FBLN1 TEX14 CLIC3 FHDC1 SRARP FMOD ACACB PPP1R16A PPP1R1B IRF9 TSPAN6 SCPEP1 USO1 MESP1 CYP4X1 SH3PXD2A CCL5 ACO1 GPRC5C INAVA CST1 CYP4B1 MAP7D1 OAT NYNRIN KLHDC8B EMP1 PGLYRP2 AP1S2 CEACAM1 EEPD1 CTSA SPNS2 TLE2 SYNPO2L KREMEN1 FAIM2 SOX8 MFSD2A KRT86 PROM1 PWWP3B PLIN2 AP1B1 MICB CATSPERB SLC52A2 CX3CL1 TMEM8B TBX1 GTF3C3 TESK2 ISG15 FHL2 SNPH PPARG CD36 MUCL1 STRADB EPAS1 THADA SLC8B1 SCGB2A2 AZGP1 SOCS2 PITX1 GPT2 NUCB1 ATL3 BAIAP2L1 CITED4 CXCR4 ASNS SPTSSB BAG3 ERMP1 DHRS3 BRSK1 MLXIPL ATP2C2 MX1 TMEM86A ZP2 TACSTD2 DGAT1 TAGLN TGM3 ABCC12 MYCN ADA TP53INP2 FZD9 ATP6V0E2 CGN DTX2 VTCN1 CGNL1 CRYM STEAP3 DDHD2 SYNGR4 HELZ2 NCALD FSCN1 DKK1 TIMP2 BNIP3 KLK11 CLCN7 SIRPA SEPTIN5 HMGCS2 SEC61A1 TMEM74B DHRS9 TMEM98 S100A9 UPK1A C2CD4B LHX6 ASS1 SORBS3 FGFR3 SEC61A2 MAL RHBDF2 SOX18 DNAAF3 TBATA ST3GAL5 MCMBP CLCNKA SPRY1 ARSJ ALOX15B GSTO2 CCND1 IRX2 BPIFB1 REEP6 SEZ6L2 CLCA2 NOMO2 DNAJA3
Column: NIHMS1546464-supplement-2.xlsx-Sheet1-hgnc_symbol
Caption: less than 0.05 between sensitive and resistant cells in the absence of lapatinib treatment (**Tables S1**)

Genes (111): H2AC6 SMIM19 ATL1 LY6G5C H2BC11 ENSA RAB38 TXN EIF4E2 MT1F SEC11A CCNO FAM3B PARP8 MTIF3 RPL7A NBL1 MRPL50 TCN1 NUDCD2 HNMT LMCD1 SMPDL3A IMMP2L ZNF22 CASP4 CBLN2 STOM TIMP1 H2BC12 RBP1 ARL4A CEACAM6 KRT15 SERF1B BCL2 EFS OLFM1 PYCARD ZMYM6 H2BC21 FREM2 CTDSP1 ACKR3 MRPL22 CXCL14 ZMAT2 GFRA1 COL12A1 TRIP6 SNRPB2 CDH2 PABPN1 TWIST1 FAR2 H2BC5 CCDC9B MAP1LC3A PEG10 MT1A TM4SF1 IRX5 ZCCHC9 PDLIM1 SERPINI1 MRPL16 IGFBP3 ACAA2 ZNF175 MT2A SIGMAR1 DPYSL2 CRADD ATP1B1 DCTN3 VIM CAPS SCRN1 SERTAD4 SRP14 PTRH1 OSBPL3 APOE NLGN4X CAMK2B UBL3 SNRPA1 H4C8 MKKS RFTN1 MRPL44 SERP2 RPL37A PHOSPHO2 KLF9 CYB5D2 HMGN4 AAMDC SERPINE2 S100A10 H4C5 CYB5R2 PNKD MICAL2 HDDC3 GOLT1A CRIP1 ANTXR1 SYK HOXB7 CLDN23
Column: NIHMS1546464-supplement-3.xlsx-Sheet1-hgnc_symbol
Caption: between sensitive and resistant cells in the absence of lapatinib treatment (Tables S1 and **S2**)

Paper: PMC6938262
